Paper: PMC13776947
Gene lists read by software from the paper's tables and supplementary files (Rummagene). Names were converted to human gene symbols, whatever the organism studied; row order is not kept.

Column: EC-26-0369_supplementary_figure_2C.pdf-0-Survival_5years
Genes (45): GRIK4, LPAR1, OPRL1, NMBR, PTGER1, CHRNA10, TACR1, ADRB2, GCGR, LEP, TBXA2R, APLNR, GRM5, PTGER4, TAAR1, P2RY13, GRIN2D, KISS1R, TSHR, PTGER3, SCTR, GABRA3, GRIA3, GRIA2, RXFP1, HRH3, NPY5R, CHRNA3, GPR156, CGA, GIPR, GRM3, KMT2B, DRD2, S1PR4, P2RX7, P2RX1, GABRA2, TACR2, GRM8, P2RX5, OPRK1, GRIN2C, KMT2C, HRH2

Column: EC-26-0369_supplementary_table_1.xlsx-Feuil1-Supplementary_Table_1_Classification_of_molecular_alterations_according_to_OncoKB_levels
Genes (5): NBN, NF1, ARID1A, PIK3CA, CHEK2

Column: EC-26-0369_supplementary_table_2.xlsx-Feuil1-Supplementary_Table_2_List_of_the_100_most_variable_genes_related_to_epigenetics_genes_mutated_metastatic_bronchial_neuroendocrine_patients; EC-26-0369_supplementary_table_2.xlsx-Feuil1-Unnamed_1; EC-26-0369_supplementary_table_4.xlsx-Feuil1-Supplementary_Table_4_List_of_the_100_most_variable_genes_related_to_MEN1-mutated_metastatic_bronchial_neuroendocrine_patients; EC-26-0369_supplementary_table_4.xlsx-Feuil1-Unnamed_1
Genes (99): LUM, NDRG4, VSTM2A, ERAS, COL2A1, COL16A1, ADAMTS16, CHIT1, ASIP, PLPP2, RPRM, STAR, TFAP2A, CGA, PI16, NDP, MYH11, SYT4, PPY, SIGLEC11, CRYBA2, SCG5, GRP, CHRNA4, HS3ST4, NRK, PTPRN, ALKAL2, FOXL2, KLF2, FOXA2, SIX1, KCNJ16, AGR2, CPXM1, NKX6-1, CACNG7, PCSK1, SPRR2F, WFIKKN2, SLITRK1, CRYGD, APLP1, GRIN2A, CHGA, PWWP3B, TMEM255A, SLC16A9, CALY, GPC3, LRP2, SSTR2, MCHR1, SYT5, PDPN, VIT, CHGB, PDGFRA, CHRM3, GABBR2, HAND1, KRT19, SCN7A, RBP1, ECEL1, PHEX, GPRC5A, ABI3BP, COL11A1, BNC2, PTPRT, PEG3, IGSF10, MUC13, DHRS2, ADAM12, MAG, SCTR, OSR2, CD22, TMEM63C, DNER, SCUBE1, KIRREL2, FEV, KCNJ3, RASGRF1, CDH17, PAK3, LRRC2, PROK1, SNTG1, MS4A8, DCN, ACADL, SNAP25, CHAD, CARTPT, CCN5

Column: EC-26-0369_supplementary_table_6.xlsx-Feuil1-Supplementary_Table_6_List_of_the_100_most_variable_genes_related_to_ARID1A-mutated_metastatic_bronchial_neuroendocrine_patients
Genes (99): ERBB3, TFF1, POSTN, SLAMF7, S100A14, TSHR, SPAG17, STAP1, PKDCC, MZB1, CRYM, LGSN, ANXA9, FCRL5, SLC16A9, PTPN7, RXRG, PTCHD1, FCRLA, STK32B, FOXL2, COL10A1, CALCB, ERICH3, SCN3A, NOS1, CLNK, CLDN11, SLC5A12, NPY, LHX9, DEUP1, NPPA, ALDH1L1, CXCL14, GFRA3, MGST1, ERAS, SYT1, IRF4, CNTNAP3B, HOXB5, COLEC11, MMP7, SV2B, GSTA1, NTS, CD79A, F5, TDRD9, MAGEA10, TSPAN8, DGKB, TMEM114, TFAP2A, NKX2-1, ASB4, LPL, BEST3, SLC35D3, CFC1, CNGB1, PPP1R17, PRRT2, MET, NOL4, PAGE1, MPPED1, SCD, GPR26, KCNJ3, DCX, DLL3, KCNK16, SLC7A2, OTP, SFRP2, CFAP61, NLGN4X, IRX2, FEV, BMPR1B, ADAMTS18, HOXB8, CBLN4, GRM8, GJB1, ERICH5, ASCL1, TMPRSS9, WDR72, TCF21, SRRM4, CLU, MT1A, RASGRF1, ZG16B, AFP, SCN7A

Column: EC-26-0369_supplementary_table_6.xlsx-Feuil1-Unnamed_1
Genes (98): NOL4, SLC7A2, OTP, SRRM4, MT1A, NOS1, SLC35D3, IRF4, CLU, LGSN, SCN3A, IRX2, PRRT2, POSTN, KCNJ3, ADAMTS18, S100A14, GRM8, ANXA9, SLC16A9, SCD, RASGRF1, CLDN11, SLC5A12, WDR72, CBLN4, LPL, CD79A, MAGEA10, BMPR1B, CRYM, CFAP61, COL10A1, AFP, TFAP2A, CALCB, SFRP2, PTCHD1, F5, MET, ERAS, FCRLA, NLGN4X, DLL3, DGKB, COLEC11, NTS, SCN7A, PKDCC, TMEM114, GPR26, DEUP1, STK32B, ASCL1, TSPAN8, CNTNAP3B, KCNK16, LHX9, PTPN7, TMPRSS9, HOXB8, GSTA1, PAGE1, TDRD9, CFC1, ERICH5, TSHR, SPAG17, ALDH1L1, FOXL2, FCRL5, ERBB3, SYT1, GFRA3, SV2B, MGST1, CLNK, TCF21, BEST3, DCX, NPPA, MMP7, ZG16B, ERICH3, ASB4, FEV, NPY, SLAMF7, CXCL14, GJB1, CNGB1, MZB1, MPPED1, HOXB5, STAP1, TFF1, PPP1R17, RXRG

Column: EC-26-0369_supplementary_table_8.xlsx-tne_10k_var_probes_heatmap_cpg-Unnamed_15
Genes (2007): KCNF1, LCE2A, OR5D16, PRPS1L1, MMP15, SPATA18, DPPA2, ANO8, FOXO6, DNAAF5, MAJIN, NOTCH4, HLA-DQB1, LDHD, LCE1C, MTUS1, UCP1, AGPAT2, HPCAL1, H2AJ, KDM5D, GYG2, PENK, B4GALNT2, STYK1, DOT1L, LIN28A, CAMKK1, PAGE2B, SLC10A3, SLC5A7, DNMT3A, TGM2, MAP1LC3C, HHEX, OSTM1, ZNF423, RHOD, GDF3, MYBBP1A, SHANK2, KCNJ12, RTN1, GC, SPRR2G, B3GALT5, FAM237A, ARHGAP4, ANK3, HFE, INPP5A, RGS6, PAX9, CRYBG1, MAGEB16, FCRL2, ACTN4, PPM1L, VAX1, HHIPL1, HYCC1, ENPP2, CCDC178, ALX1, H2BC6, TRIML1, BAIAP2, SLC1A5, ARL15, EMX1, HSPB3, CCL11, STN1, RYR1, CCBE1, NPAS2, OR10H2, SPRR3, CEP170B, CDK6, PLPPR5, CLEC7A, ADAMTS17, NAALADL1, SORCS3, CD5L, TTBK2, NCAN, NTM, SP100, CLDN3, IVL, FGFR2, LMO2, TMEM11, HMGN1, KLK15, COL4A2, CPAMD8, KDM2B, PRSS33, CELF5, SAFB2, SHANK1, EYA4, CASP14, PPP4R3C, ZFP36L2, DLC1, BANK1, ADARB2, GMEB2, ERN2, TRABD, ZIC2, APOBEC1, SHISA9, BEST3, SGPP2, MAPK9, EDARADD, HS3ST4, ELANE, COXFA4L3, MPPED2, SDHAF1, KLK2, BACH2, TBR1, EXOC3L4, NUMBL, STK38L, KLHDC8A, PALMD, MYT1L, SYNGAP1, ARK2C, PTPRD, GLIS1, SLC2A6, NKAPL, SLC15A4, STON2, SEMA3B, ADAM28, FGF3, SORL1, ANKRD55, RAD51B, LATS2, PLCH1, TTBK1, IQANK1, WNT7B, P3H2, IRX5, IPO13, CACNG6, DPYSL4, TNFSF14, HLA-DQB2, LMF1, UNC5CL, LRRC38, TGIF1, AADACL3, TCEA2, INSR, NOTCH3, ANKRD33, FRMD6, ZNF414, DPPA4, ASCL2, TDRD5, GNAO1, WHRN, TRIML2, DEF8, PDE6C, CYTL1, KCTD15, SRD5A2, KCNQ1, NKAIN3, CRACD, SLC44A3, SLFN5, IL17RD, EEF2, LMX1A, CNDP1, SNCB, FRMD4A, CLPB, DOK7, SPAST, ARSH, GALR1, MPP1, VPS35L, SALL4, HCN4, BCOR, CACNG3, PWWP2B, TBX1, GRAP2, PTGES, CUBN, TSPO, DUSP4, DENND2A, AR, OASL, SERPINA10, GAS2, NLGN4Y, TRANK1, PPARGC1A, EBF3, EFNA2, EFHD2, MT2A, NEK7, FBXO21, LEF1, NIM1K, TCF7L2, SLC7A11, PCK1, EVC2, RNF144A, ITGAD, NOTUM, FAT1, GPC5, LDLRAD4, CCDC88B, TPD52L1, PRIMA1, IL7, FLT4, TCP11, ASTN2, IL17REL, NXN, PTPRO, ANKS6, ICAM2, CLEC2A, RIN2, ANKS1B, NRXN1, E2F5, ELMOD1, INPP5D, SIPA1L3, HDAC4, AMPD2, SLC12A8, KLHL13, SEMA6B, TAOK3, GRIK4, OR4E2, GAK, AHNAK2, DES, PEX5L, DAB2IP, HTR4, ITGA1, RXFP1, C3, BTBD17, LGR6, KCNH2, DCPS, DDAH2, MT1G, ARHGAP26, ITGAX, ZNF586, THRB, ARHGAP27, NCOA2, SHISAL1, KCNC1, ZNF7, CIMIP1, RAB31, CYP24A1, DPF3, EPSTI1, FCAR, PEX7, KLK10, AGPAT5, FRMPD2, FOXK1, FCRL3, FBLN5, PCGF5, UNC13C, ZFR2, BSND, DPP6, ARHGAP22, CRACDL, PTN, DCHS2, CCDC62, RIPOR3, NR4A1, JAKMIP2, PLXND1, CPNE4, TLL1, CAND2, PDZD2, TRIM61, EBF2, ASCL5, SHE, PDE3A, DLGAP2, MUC17, STMN2, PACSIN1, CDK2AP1, MAML2, LCE6A, CDKN1B, LTK, PLA2G4C, PSTPIP2, CARD11, PROSER2, TRAPPC9, POMC, ARSL, BCL11B, POU6F2, AIRE, PTPRN2, TBX3, PITPNC1, ZNF568, ONECUT2, NPS, LPAR1, SEMA7A, SEPTIN9, RIIAD1, PFKP, TTC23, SKAP2, RHOT1, EXOC2, KDM4B, HIF3A, SIGLEC10, NAT2, ACTN2, PAWR, VSIG4, CLUH, RNASE10, FSD1L, DRC11, BMP7, SDR16C5, ZFP36, LLGL2, AGRN, SRC, SFRP2, AKR7A3, MT1M, CYP4X1, EXOSC10, ARX, HMGA2, AFF3, METRN, MFAP5, HLCS, OR2K2, NRXN2, SAGE1, MRAS, TLE4, ARL9, FGF9, RRM2, CYP2E1, SLC9C2, GRIP1, CLEC4C, SLC6A5, CCSAP, PLXNA2, RRAD, CDC42BPB, ARFGEF3, ADAMTS12, CLDN10, MRGPRF, GAA, CD84, RAPGEF5, GLP1R, ERICH1, ZKSCAN7, SLCO3A1, CIB3, SDK2, CRABP2, OTX1, EPHA4, CCDC167, LRRC55, KIFC2, FCER1A, CYP2W1, ABCA6, BLCAP, ZFHX3, FAM156A, TKTL2, CD48, RIPK4, HERC2, CCDC170, TNNT1, CFHR4, NTRK3, DEF6, LIMS1, CHLSN, TBX4, LAMA1, ZC3H12D, TMEM235, ZNF407, SAMD4A, PITX2, ACKR3, LPIN1, ST18, MT1A, TTC22, SLC16A12, OR5AU1, ZBTB46, CTCFL, WDR72, KRT7, CACNG4, SH3PXD2B, MARK2, LGALS1, CRX, HAND1, MAPK11, COL22A1, HPN, GRK5, GAB1, LCE5A, DAPK1, SLC2A14, RSPO1, LBX1, GALNT9, PHACTR3, KCNK17, DMC1, SLC6A17, KCNB2, LCE2D, PLIN2, FGFRL1, OR10H1, RUNX2, KCND3, NHLH2, NOXA1, EDN1, KAZN, LILRB1, RNASE9, PIK3R5, FSCN1, CERS3, FSCN2, ST8SIA2, PCSK1N, ZNF703, HS6ST2, STARD13, LRMDA, TNFSF10, CLIC6, SLC39A11, ELK3, EVX2, SLC38A12, WNT5A, RNASE1, TMEM132D, AMOTL1, ITGAM, MAGI1, GREM2, FMNL2, AGPAT3, WT1, ZNF521, HPCAL4, RCVRN, NPPB, SYT6, AIM2, NRG1, SELENBP1, LHFPL3, GLYAT, H4C9, FGF12, CADM3, CUX2, CASR, BLM, NPC1, C9orf152, GFI1, TRIM24, TMEM63C, DTX1, TMEM278, MT1H, NXPH2, C12orf42, TANGO6, CHSY1, DOCK5, TOR4A, PALLD, CD74, KIAA1614, CACNA1A, RGMA, KCTD1, PLEC, A2ML1, THAP4, C10orf143, BRINP3, GATA4, PNPLA1, ADGRB3, CASZ1, SMIM3, TEX29, TMEM100, CPE, KLK11, AGXT2, SATB2, GRB10, TCAF1, RIPK3, P3R3URF-PIK3R3, PALM2AKAP2, MTOR, NEXMIF, ZSWIM5, NAALAD2, TOX3, ABCA13, MROH6, VAX2, GABRE, WWOX, TWIST2, COG2, CCL23, LCE3A, DCAF12L1, ATOH1, SKAP1, CNTN2, RABGAP1L, TBC1D22A, LRRC71, FIBCD1, ATP8A2, PLPPR4, ZFP42, LCE1D, TSPYL2, LYN, SNED1, PCNX2, ARL14EPL, SHISA8, RFX1, DLG2, BCL9L, VSNL1, USP43, MGMT, C16orf95, CLSTN1, NLRP2, SLFN13, KCNIP1, ZNF469, GPR37L1, OR2T1, CPA2, NTSR1, PLCH2, NTN4, AUTS2, MGAT5B, CELF4, FTO, NR2E1, OSR1, SLC25A39, GALNT2, GHSR, PRKX, CAPSL, TH, H1-0, DRD2, EGR2, PHLDB3, OR10A3, SNX2, SCRIB, NAV2, FGB, NANOGNB, COL5A2, GAL3ST2, ACOT7, DEAF1, PRICKLE2, HLA-DOA, ACSS3, MUC16, CRP, CREBZF, H1-3, VSX1, RTN4, PEAR1, MUC6, TP73, MAP2K5, ADGRD2, PKD1L1, ADAM33, SBK2, PRAG1, USP29, CCL8, SSTR1, EPB41L2, DHX40, WNT6, ZNF678, TMEM106A, ZNF556, GRM1, DYNC1I1, PDPN, GPM6A, LDB2, XPO4, RASA3, CCDC3, RXRA, NEDD9, AGAP1, LTBP2, CMTM2, IL4R, HOXA7, FARS2, NT5DC2, AKT3, BCAM, GAL, STAT6, SLC17A6, ZBTB47, RIMBP2, PCDH19, SLC30A3, RAB11FIP4, PSIP1, CRYBG2, FOXE1, TBPL2, CDC25B, ZNF608, SRSF5, VIT, MBNL1, RNF39, SLC38A10, ANK2, KCNS3, ADAMTS2, SLC35G2, KLF14, CSGALNACT1, CYBRD1, KCNG2, PACSIN2, MYO1C, GRIK2, JPH4, OPCML, KLHL29, RASGEF1C, HEYL, TNIP2, MALRD1, TSPAN18, ADAM32, SLC16A11, MED16, GSE1, GNB3, ITPKB, LCE1A, RAMP1, MAFB, SPRR2F, RFLNA, TENM3, SH3BP4, TFAP2B, PRDM11, TRMT9B, TK1, MXRA7, ARHGAP12, NAT1, COL23A1, OSMR, CCDC68, NTF3, C21orf91, GPR62, CSPG4, PACSIN3, ATXN7L1, LYL1, DSCAML1, SH3RF3, GAS7, TMEM63A, BCAR1, GAB4, LELP1, LRRN4, LRRN2, LUM, CLIP2, MTUS2, KANK1, CCDC60, COL21A1, TNFAIP3, TNNC2, TACSTD2, WDR25, OR6C1, IRF7, OLIG3, TCF20, PYROXD2, TOX2, ANTXR2, LHX5, TTC33, LMX1B, CPXM2, TSPAN9, DEFA5, ANXA11, SP8, ZDBF2, TACC2, RASSF10, MIER3, SERPINA5, COL8A2, COL9A1, COL6A1, CPA6, HDAC9, BTNL9, TBCA, ISL2, RFPL2, SLITRK5, TXNRD1, IQSEC3, FST, FRRS1, RNF183, CFAP61, TNNT3, PAX6, KCNK1, SLFN12, CHST14, P4HB, FCRL1, SFMBT2, PDE2A, ERBB3, TBCD, HOXC4, SLC39A12, MLPH, PRLHR, OR4D6, TCF7L1, RPL10L, KLF4, TRPS1, ODAD2, SYNDIG1, CREB5, VCAN, CELF2, QSOX1, HSPA12A, DOCK1, PLEKHG7, ECI1, ATP13A3, RBM19, FAM171A1, SLFN11, ZNF710, CA10, PTPRB, SOX11, FILIP1, NECAP2, VANGL2, DOK5, ADAMTS5, TYRO3, ANO3, LRP5, PRDM14, PBX1, OR2T6, SMTN, PRKCZ, CCNO, FLII, B4GALNT3, ZFP64, NDRG2, CDH12, ADGRB2, LRAT, GMNC, ARHGEF38, HAS1, LHX4, ATXN1, TULP1, ADCY2, DLGAP3, TSPAN8, BCAS1, TMEFF2, NPTX1, UNKL, RSPH6A, NAB2, CACNA2D2, IGF1R, CLMN, ABCC2, MYEOV, YBEY, TMEM51, DDX54, NOL4, UNC13A, ALPL, PDLIM3, ZBTB20, COMP, SPRR1B, TRPM8, LBX2, CDH4, FUT2, LCN9, IQCE, PHYHIP, PON1, IRAK1BP1, LTF, ANO1, ST6GALNAC5, CPT1A, OR7C2, NTRK2, GNAQ, GLT8D2, ZNF728, NEUROG1, SLC7A7, ACACB, NWD1, MOV10L1, ROR2, ITGA11, CRTAC1, NTN3, PRRC2B, NCOR2, GPX5, DLG4, LCNL1, PGCKA1, OR2M4, ABR, RADIL, CETN1, TRIM14, EPN1, CAMTA1, WNT16, IFT54, INPP4B, QRFP, NDP, NRN1, KLHL35, BSX, ZBTB45, CHST8, PAPLN, FAM110B, GPR158, STX11, ANKRD30B, OCA2, SUMO3, NOX4, TMPRSS2, ZNF648, TGFBI, NPY, EN2, PTPN14, CUEDC1, KLRF2, KPLCE, PDE4A, ST6GAL1, CMYA5, HLA-DQA2, FZD7, PODXL2, TMCO4, SLC12A7, RIMS2, RGL3, NRK, ADGRD1, MGAT4A, SPAG4, OR6C74, MLST8, SMCP, LY6L, ITGB1BP1, PBX3, PRDM15, OTX2, SLC17A9, OPTN, GALP, CBFA2T3, EEPD1, PRKCD, SH3YL1, FOXB2, LTBP4, SCGB3A1, UVSSA, FAAP20, PPP1R17, HOXD3, CILP2, PDE4D, ANO5, PLAGL1, PRKCQ, MCF2L2, TTLL6, TRARG1, DCLK1, LHX3, OR5B12, DLX5, UGP2, DPH7, ONECUT1, OR5A2, LEMD2, ADCY9, NLRP12, CYP26B1, CEP112, CRCT1, SUSD3, CASK, DNAH11, TTLL2, FBXW8, TIAM1, MYO1G, NHERF2, ZDHHC1, DHX37, SPOCK2, DNAAF11, DRD4, FXYD5, MEI4, COL18A1, GCSAML, KIF19, PGBD5, SMIM45, TECPR1, ZNF579, PIK3R6, ARHGAP10, DMTN, LRRC15, LOC102724560, FAM135B, WNK4, CDCA7L, ZNF250, FER1L6, MYF5, LTBP1, NMNAT2, HAAO, ARAP3, BTBD3, DTX4, H3C8, SGTA, APBB2, ZIC5, TCF24, SEC11C, TRAF2, FGF5, SH2D4A, SPO11, ERCC6, AKT1, CCDC40, HRH2, SLIT3, OR2T4, DGKB, YPEL1, MAPKAPK2, AGMO, ZNF536, OGT, NEU4, SLC34A2, TRRAP, LCE1B, PHOX2A, HTR5A, ADAM18, IKZF2, ADRB1, EML1, IBA57, OTP, DPP10, SELENOV, CPLX2, RHOH, DIAPH2, LMTK3, FBRSL1, RNF216, DPYD, CHRNA4, RPRD2, MNX1, LY6G5C, NT5C3A, ZNF827, EYA2, RALGAPA2, SLC45A4, NAV3, KIAA1217, HRK, PRDM12, N4BP3, RAB40C, B3GNT9, AEBP1, MTM1, FBN1, HHAT, TMEM196, ZMYND15, MGA, KPRP, SNX29, C6, PRDM6, SPATS2L, ZNF385B, DST, ALDH1A1, EGFR, ZNF831, ANKDD1B, RAI1, ST6GALNAC3, GFPT2, UTRN, PAPPA, ESM1, PLEKHG5, SLC38A1, KCNJ6, SBNO2, PAGE5, HECTD4, GMDS, ITGA6, STK32C, KIAA2012, GPAT4, COL14A1, TOLLIP, AOX1, OR9Q1, ERI3, RAB37, RAB11FIP3, DEFB104B, DLG1, IQSEC1, FIG4, ELFN1, BMERB1, SPSB4, PHYHD1, GCH1, TAC1, BTRC, ACHE, HTRA1, FTMT, KHDC1, UNC5A, TCF12, PPM1N, ATG9B, FBXO2, H1-1, CABLES1, SLC47A1, ARHGEF17, MECOM, URB2, ZNF875, MAML3, ABO, MAP3K14, TAL1, ACTA1, CALCB, FLNA, CIT, NXT2, GREB1, MGST1, CYB5R2, PLCXD3, GYPC, CSMD1, TNFRSF1B, CNOT7, PTGIS, VAMP8, SYN3, RAX, RASSF9, HNRNPF, UBE2I, C8orf34, IL18R1, OSBPL3, EBF4, NXNL2, BNC2, DYNLT5, RASSF2, SLC49A3, ITIH5, GJB6, PCP4L1, DMD, NPAS3, CELSR1, EN1, SND1, TBXT, ITPR1, NLRC3, FOXA2, TFAP4, KLRG2, C9, LCN8, PDE1A, C16orf78, OR10G4, PIWIL1, ALKAL1, EYA1, MEIS3, HLA-DQA1, CYP2B6, MYO7A, TBX15, HTRA3, TRIM60, SIVA1, HIC1, ARHGAP45, EVI5L, MEGF6, KLHL21, CCDC73, AP3D1, LSM6, PAM, CLNK, AKR1C3, IRX2, CATSPERT, ZFP36L1, SRM, AP2A2, OR5V1, HPSE2, GJC1, TTC28, RCAN1, ADGRB1, COLGALT2, RARB, MSRB3, SYNE1, MINDY3, SLC9A9, LITAFD, SST, OPRK1, CDH22, PTCH1, KRT27, PTPRS, NABP1, ARID1B, MARCHF1, SLC24A2, PAGE3, MAPK8IP3, TASOR, ANTKMT, HNF1B, FCHSD1, CCDC81, PAH, GBX1, DPPA3, BAHCC1, CHD5, VSX2, KCNK2, TMEM216, HSF1, PRLR, ARSD, ADRA2B, ABLIM1, GCK, STK10, APCDD1, SSTR3, FNDC1, PTP4A3, NFILZ, PAX1, NTHL1, SPEG, KCNQ3, LTBP3, ZBTB32, ADGRL2, MS4A13, TCTN3, GIPC3, DENND1C, KCNQ4, MORN1, HOXD13, CHST7, SLC7A1, EGFLAM, UCN, QRFPR, FIBIN, OLFM1, FIGLA, CHFR, SYK, PPARG, PARN, DEFA3, ARHGAP21, KIF26A, RAP1GAP2, TMEM145, EPS8L1, FOXI1, ATPAF2, PRKG1, DNAJC5B, CPEB4, NPTX2, PCDH8, HACD3, TRH, BRSK2, ERBB2, IL31RA, CDK5R1, IFNA14, C7, PCDH15, SLC24A4, TBC1D1, CDX2, SRPK3, CACNA2D4, KIZ, PNMT, GSC, SLC36A3, CHRM1, ASB1, FEZF2, PREX2, CRTC1, CCDC57, ADGRL4, CXXC5, WDR20, AMZ1, NPR1, TEX11, OR52L1, GIPR, PITX1, SLC4A2, CCDC88C, MRI1, PPP2R5C, ARHGAP29, PHF11, SALL2, SIAH3, BABAM2, PSD, TCF7, SLC7A10, INF2, MYH14, PLEKHM3, EPS15L1, SHISA6, C1orf87, ADGRE2, APCDD1L, FES, NFIX, SCD5, CYP2C9, TTC6, LCE4A, FOXP4, GSN, PROCA1, KCNA7, IFNA1, DBX1, NAGS, C10orf90, GNA15, TBC1D9B, ALOX12B, SLC22A10, FOXB1, SLC4A4, FBXL18, CCNA1, FBLN2, ENTREP2, SYT8, TNFRSF13B, TRIM49D1, RORB, MC5R, MYO15B, CYP4F22, CPNE7, GJA3, FBXL16, NGEF, ATP2A3, SSU72, MELTF, NXPH4, PLCB1, ALLC, MN1, LPAR5, ADAMTS10, JPH3, OTUD5, NPM1, CDH8, ASIC4, RP1, TSHZ3, VANGL1, CYB561, PABPC3, GATA6, TRABD2A, COMMD9, RANBP17, STAB1, GABRD, NFIA, QDPR, SLC1A6, VWA5B1, SPTBN4, SHISA3, TBKBP1, ADAM2, DIP2C, FIGN, C1QTNF12, RHCG, TESPA1, PAX7, ASPG, CBLN4, PAX5, TUBGCP4, CBLN1, ENGASE, WSB2, EXPH5, FBLIM1, SIM1, CAVIN1, SIL1, SOX6, TM2D3, EIPR1, TNFRSF19, CACNA1H, PSG4, CFAP74, MSR1, POLD3, ADGRA2, NPHP4, ERICH5, UNC79, CD40, FKBP5, CCDC152, RUNX3, CDR2L, PRKAR1B, LIMCH1, GNG4, CDX4, PXDNL, TNK2, GLT6D1, AURKAIP1, SLC9A2, RNF150, MAP3K11, EXT1, GLRA1, FMN1, AKAP13, DMBX1, EPHA6, PKP1, GFRA2, PXDN, RYR2, ARSJ, CRIM1, LCE3D, SMYD3, ATG4B, BARX1, FYB1, PKHD1, TAF7L, RETN, SDCCAG8, IL12RB2, SLC1A3, KCNB1, RPF2, CHODL, RCOR1, HOOK2, KLF13, OR8D4, HS3ST3B1, KLHL34, CRHR2, FUOM, MGAT3, LRCOL1, FSD1, ACOX3, GALR3, NFATC1, HECW1, HCAR1, ATP11A, DNAJB6, TSPAN14, SECTM1, FBXL7, OR6T1, RPTOR, PRKAG2, SLC12A4, ERG, CFLAR, SIX2, GIPC2, CYP27C1, CIMIP2C, ABCC1, IL21R, TNFSF4, SFRP1, EVA1A, ALX4, KRT9, VAV2, ITGA8, TUBA3C, ADAMTS18, EML2, MET, ARSI, C2CD4B, MCC, UMODL1, MAS1L, CTSZ, ZFPM1, TSNARE1, ZNF578, GLP2R, SIPA1, TTC7B, EBF1, ELN, DRD1, TRIM38, THSD7A, PGS1, LAMA2, VWC2, VCAM1, NR5A2, ALOX5, ZNF296, SYT3, NDRG1, DYNC2I1, KCNS1, EXT2, SPECC1, AXIN1, ADAMTS20, ANGPT1, NPR3, ADAM8, GPRC5B, ABL1, TLX1, TTPA, CPXCR1, TENM2, HTT, IFNGR2, PPTC7, LCE1E, ANKK1, FRMD1, STX2, GJC2, MC2R, SPRR4, CHRNB4, LRRK1, SFSWAP, MAN1C1, KDR, BTNL3, COL5A3, GMFG, LCE3E, HLF, CTBP2, ADAMTSL1, MEIG1, SIX1, DOK6, SDK1, CRLF1, LYPD6, FRRS1L, SNX31, SPRR1A, NETO1, KLK13, CACNA1E, FGF8, ZFP57, SPHKAP, BIRC5, OR6C65, ZNF513, CCDC71, SERPINB9, ALPI, PLD5, SMTNL2, LAMC2, CRIP2, CYBA, GRIN2B, PCSK9, ACY3, MNMIP1, SRRM3, NPFFR2, MSI2, COLEC12, PNKP, RAD51AP2, MAEA, OR14J1, TNIP3, SMIM20, KLK12, MCF2L, TNFRSF25, BEND7, RFX7, CPSF4L, BEGAIN, DHRS3, FANCC, GAD2, CCDC172, RGR, ATF2, EMX2, PON3, DAB2, TLE3, IRX3, TMEM120A, CKB, LY9, KLB, WNT3, PRKCB, KRT28, OR51V1, CDH7, OR6C3, PRPSAP2, S100A14, NTN1, SMG5, SYNJ1, CACNA1I, LHX9, GUCY2D, CCL28, PRSS3, VSTM2A, EP400, ATOH8, OR8B8, FHL1, TUBGCP6, KDM2A, LMO3, SARM1, PHACTR2, SACK1F, ADM2, FBLN7, RTL6, SORBS2, RGS22, NR3C1, ATF7IP2, GALM, CYP4F2, TBX20, ESRRB, CCL18, PMEPA1, NID2, SLC15A1, DGKQ, MAF, NR2F2, CUX1, TMTC1, OR10H5, KLF5, CDYL2, ZIC4, NRP2, WWP2, NSMF, TMCC3, MAPT, LSP1, HCN2, PUF60, EMP3, HEPH, NPHS1, COL26A1, SUN1, SIGIRR, MYO18A, GRM8, TNK1, PLA2G4A, GDF6, NSUN3, ANXA1, TRPM5, NSD1, ANK1, DSC2, PSMA8, ESR1, STAT5A, PPFIA2, ELAVL4, KIRREL1, TAS1R3, HNF4G, NANOS3, TRIM15, A4GALT, MBL2, PLK5, CTAGE1, GOLT1A, CHRM3, DMPK, MIDEAS, VAV1, MED27, FRK, PDGFD, CRACR2A, COL11A1, PTPRR, NECTIN1, WNT2B, AVEN, LGALS8, DEFA6, KANK4, TMEM52, TCIRG1, MVB12B, SHC2, ABHD1, NR1I2, NPRL3, TSPYL5, CCDC177, SLC32A1, CNTNAP2, KCNIP2, P2RY2, SLC6A3, RASSF3, FRMD5, RPH3AL, TMEM63B, AJAP1, NUAK1, CNMD, TMEM154, PDE9A, SPRR2D, OR6B2, LCLAT1, HERC5, IGDCC3, ATP1A3, ACAN, COL5A1, ACBD4, APBB1IP, RBFOX3, CAPG, RAB32, MIB2, C1orf94, LMNTD1, IRS2, WDR90, UPP1, TCEAL7, PI4KA, IGFBP3, CLEC1B, VIPR2, TFAP2A, SOHLH1, PATE3, PRDM16, FBXW7, ARSB, VKORC1L1, ANP32B, ACTRT2, TMEM171, USP31, SPRR2A, FCGRT, STATH, IGF2BP3, MRPS22, AGBL1, RBFOX1, CLPTM1L, ATP5MC2, CERKL, PIGX, DOCK10, FRZB, NPY5R, PAXBP1, NKX2-2, CPED1, MT1HL1, CMKLR1, COL24A1, BAIAP2L1, STEAP1B, CEP128, FGF4, GZMA, NFIC, PAX3, FGG, PDE10A, RAB34, GPR25, DDX4, NCAM2, SLC2A10, PSD3, CFAP107, CDC20B, CLYBL, CYP2F1, HIVEP3, AICDA, MSX1, PARP14, ITPRIP, LRRC14B, CFTR, GLIPR1, ASB4, ZC3H3, GLI3, OR10G2, XAF1, SLC9D1, OR9Q2, SLITRK3, HES3, ZMIZ2, AGAP3, EYS, SKOR1, SV2B, PLCL2, SLC17A8, RANBP2, PRKCH, OTUD6A, JAKMIP3, TMEM132C, EDNRA, CTNND2, ANKRD11, ADAM29, ITGA4, DLX1, EPHB1, COQ8B, BAZ1B, ISLR2, CTC1, TLR5, SLC25A25, SIM2, SVEP1, ERMARD, ATF3, M1AP, MROH2B, PIN4, SGMS1, ABCB5, TRAF3, FCRL4, SCAMP5, SMIM10, HDLBP, ZACN, NCR1, PARD3, RBM47, HAS3, SHISA7, TMEM232, SNTG2, PAGE1, REV1, LYPD1, CUL2, ENTPD2, NXPH1

Column: EC-26-0369_supplementary_table_9.xlsx-tne_MEN1_probes_heatmap_cpg_ann-Unnamed_15
Genes (142): CDC14B, TRABD2A, ARHGAP22, CILP2, TASOR2, PDE1A, SPEF1, RCOR2, ALDH1L2, TMEM154, HK2, HAP1, FCHSD1, KLF12, FJX1, SGIP1, LRRC4B, MIXL1, CRYGN, SYNPO2, SLCO1A2, CPM, TOP1MT, PRLHR, CNN3, NEURL3, FAM110B, DNMT3A, ALPK3, CRYBG2, ABR, WNT6, SPOCK2, PPP1R36, KLF13, MSX1, MYO16, ABLIM1, ZNRF3, MRC2, PON3, LTBP4, SLC11A1, LPIN3, CUX2, COL9A1, GPR150, POLR2M, TMEM200B, WEE1, LHX2, SLC6A20, C2CD4A, TFCP2L1, PLAUR, SLC6A4, BCOR, SYN2, NYAP2, ATP2B4, SLC30A3, ABTB2, ACACB, SIX1, MYT1, CNTFR, BFSP1, LOXL4, LTB, HEY1, SCTR, B4GALNT1, SMTN, BASP1, LDLR, VAC14, METTL24, PAPLN, PIPOX, P2RY1, IKBKE, PLEK2, CLMB, EPN1, DLGAP1, RSPO4, COMP, GFI1, DAPL1, SDCCAG8, TGFB2, SEPTIN11, SOST, SERTM1, CNN2, AEBP1, ALOX5, RALGAPA2, FHIP2A, EBAG9, OCA2, PDE4A, CAST, ESR2, POMC, KRT19, ATP10A, PLAAT3, LHX6, EPHX4, RAB3IL1, GFY, RFTN1, SYNJ2, CDH22, CA5B, MCUB, TMEM59L, ABCG2, HLCS, SKIDA1, PTH1R, CCDC77, PARM1, SPTBN1, TAOK1, ELFN2, PRELID3A, WNT5B, SYF2, COCH, REM2, KIF19, ESRP2, GPR156, NCOA4, ZNF697, KLHL5, FRMD4A, UCP1, CCDC62, PRKCB

Column: EC-26-0369_supplementary_table_10.xlsx-Sheet1-Unnamed_9
Genes (446): RPRML, AFF1, FABP5, TOP1MT, LHX2, KIF17, TG, HEYL, COL23A1, YBX2, TCF15, PINLYP, NDOR1, EPHX3, IKZF2, CACNA1H, GRAMD2B, COMP, KCNH4, ABTB2, SDK1, MMP25, POMC, ZNF608, DNAJC27, LRMDA, SYNPO2L, SLC30A3, BCOR, SYT11, CHRNB1, AEBP1, GOLGA8A, GPRC5B, FERMT1, GFY, POLR2H, PLAU, TFRC, PDE4D, GRIK2, NTF3, GRP, DNAJB12, TAGAP, ZNF697, NKX6-3, EXD3, TOPBP1, TGM2, GRIN2A, ABCA1, IGDCC4, MYBPC2, PROM1, RFX4, CORO6, CDHR1, KIF19, HLCS, SPATA13, DLC1, PES1, HK2, CATSPERZ, PDZD9, ATP2B4, CPLX3, SPEF1, HEY1, SURF6, ABLIM1, CPM, TEC, VAC14, SIM2, BTG3, PARM1, GGT7, SDCCAG8, C21orf91, KLF12, AVPR1B, DAB2IP, XKR5, TCF12, SLC6A4, UBE2E2, PAPLN, C2CD4A, SLFN13, NIPAL4, EDEM3, CYFIP2, NPHP4, ACACB, LPCAT1, CNN3, IKBKE, RGCC, UCP1, VWF, IGFBP2, HTATIP2, CACNG3, OCA2, PDGFRA, WEE1, TRIB1, CCDC62, APEH, TRPS1, ATP6V1G3, METTL24, PRKCB, EYA4, LDB2, TSPAN9, LRRC4B, NTM, COL19A1, PDE2A, ZSWIM2, SYNPO2, SLC35H1, ITPKB, TFCP2L1, AKAP10, PITX3, CILP2, SLCO1A2, DLGAP1, UBE2J2, TP53BP2, PON1, LMO7, JCAD, ZNF843, SYF2, NKX1-2, PON3, EPHX4, CHRDL1, HAPLN2, PCP2, PDE4DIP, SCTR, CRLF1, WNT3A, SPIB, TRIM58, SP9, CAAP1, BFSP1, SH3BP2, CDH22, FHIP2A, SEMA3G, RAB3IL1, NCR3LG1, CLMB, NRIP3, SYN2, DLGAP2, CELSR1, PPP1R13B, ADH5, ELOVL3, MYOD1, CD14, ACADS, PPP1R36, CNN2, RABGAP1L, KRT19, DLX5, SIGLEC15, HAP1, KLHL14, RCOR2, SNX31, ALPK3, FLT3, SMARCD1, SQOR, WNT6, MPZL2, GCOM1, IHH, DUSP6, RGS7, HOXC4, RFTN1, SLX9, OR1L8, EGLN2, FAM110B, DEUP1, PLAAT3, SOST, ESR2, POU6F2, MYEF2, EBAG9, CDH2, TLR5, PDE4A, BMP7, NYAP2, CDC14B, TPCN2, SLC11A1, RIMS1, FJX1, HES5, CUX2, LAMP5, FCHSD1, TRABD2A, PCDHGA2, FRMD4A, PTH2, RHEB, TMEM233, GNPTG, HSPB7, FABP3, FASTK, PKP2, SNAI1, ZNRF3, MYO5B, CDH3, SPATA6L, ATP10A, CENPV, CNTFR, PALD1, RHOBTB3, FKBP1B, NCOA4, ANKH, DLX4, MIXL1, GFI1, DAB1, LTBP4, UBE3B, COL9A1, NBL1, SPTBN1, PDE4B, TNFSF11, SH2D5, GMPR, APOA1, TASOR2, SGIP1, PCDHA7, TMEM59L, SLC2A10, NAV1, ADM, ARHGAP15, MYO16, ATP2A1, B4GALNT1, SERTM1, GAD1, ZMYM5, DAPL1, LFNG, PCDH10, AGER, ZNF311, OGFRL1, PKDCC, CAMTA1, RGL1, SMTN, PLEK2, RBP4, OPLAH, ALOX5, HECW1, SLC16A12, LDLR, RAB31, SCARF2, ALDH1L2, EPN1, ABCG2, BAALC, PRLHR, EMX1, SLFN12L, NEURL3, PPP2R1B, CACNA1E, LPIN3, GSC, PCDHGB1, SLC6A20, CACNA1C, SLC26A5, GALNT10, PTPN3, PDE1A, ARHGAP22, NRROS, COCH, MYRF, CCDC77, SLC30A2, CAST, FEZ1, TNFRSF9, TUBGCP4, PLIN3, SCUBE3, VPS53, DRC9, NINL, DNAH17, IAPP, ABR, KTN1, PLAUR, PTH1R, RALGAPA2, ZDHHC22, LOXL4, GULP1, IL12RB2, UPK3A, TANGO2, PTPRC, ITGA6, DNMT3A, BRAF, TNFRSF18, KRT8, ZNF423, WWC2, ANKEF1, CACNG7, TRMT9B, AGRN, SKIDA1, TOMM20L, HBQ1, DDX43, EID3, PAPSS1, FAM186B, MAGI1, TXNRD1, RAC2, ARX, MCHR1, CSNK1D, HRK, SLC5A5, SH3PXD2A, CRYGN, SEPTIN11, ADAMTS16, TGFB2, MCUB, KRTAP9-1, ATP6V1C2, ERBB4, TMEM200B, SPEG, PAH, P2RY1, CTPS1, IGFBP4, GALNTL5, TMEM175, IGSF22, SYNJ2, GREM1, GAS2L2, NMNAT3, CACNB2, MSX1, BAIAP3, REM2, BASP1, RBP1, CACNA1G, SRRM4, LTB, KLHL5, BHLHE23, MADCAM1, DTNA, SPOCK2, LHX6, GPR150, WFDC2, SASH1, CA5B, CMTM8, HACD4, IFT140, ASIC4, BCL6, ESRP2, TAOK1, PIGK, JHY, MRC2, UGT8, IVNS1ABP, LRCH4, ELFN2, MXRA5, TMEM154, MUC6, PEX5L, TSSC4, ARHGAP35, CYS1, CALCR, RSPO4, DNAH10, LTBP1, PRELID3A, CLDN18, KERA, GABBR2, NRG2, MACC1, COXFA4L2, SERTAD3, TRPM5, CDYL, PTCH1, CXXC5, TEAD1, FBLN7, ZAR1, PLEC, MUS81

Column: EC-26-0369_supplementary_table_11.xlsx-Sheet1-Unnamed_6
Genes (36): DUSP6, SNAI1, SYNPO2, GPR150, CPVL, NAV1, FCHSD1, GDF7, ARSA, ATP2B4, GULP1, NMNAT3, ENKD1, HES5, NCOA4, NRXN1, PAK6, ATL3, PON3, PDE4D, DNASE2, UCP1, LHX6, SPTBN1, TXNRD1, SLC6A4, CHRNB1, AOX1, ADM, CRACR2A, FBRSL1, PPP1R36, POMC, DLX4, GRAMD2B, CDC14B

Column: EC-26-0369_supplementary_table_12.xlsx-Feuil1-Unnamed_6
Genes (12): IL12A, GHSR, SIPA1, WNT3, TOX2, ATP5MC2, CDK16, DDIT4L, OASL, IGFBP3, TMED7-TICAM2, EPSTI1
